Paper: PMC11873616
Source: Rummagene, which extracts columns of genes from supplementary tables. Genes are given as human symbols even where the study used another organism, and not in the table's order.

Column: mmc1.pdf-2-No
Genes (8): CD69, ITGA2B, CD52, PTPRC, CD68, B3GAT1, CD47, CD38
